Paper: PMC9873190 (part 5 of 6)
Source: Rummagene, which extracts columns of genes from supplementary tables. Genes are given as human symbols even where the study used another organism, and not in the table's order.

Column: pbio.3001688.s018.xlsx-MatchNP-Unnamed_1
Genes (1331): LARP1, SERTAD2, TMEM14B, UXT, ZBTB43, HCCS, PRKCG, BAG2, AGAP1, EIF2A, MRPL11, RSL1D1, EIF4EBP2, RAB23, ASXL1, ARL3, BRIX1, E2F3, YES1, TIMCC, MARF1, NPTX1, MIDEAS, SRRM4, CDH7, ZNF689, QPCT, OXSM, DSCC1, LURAP1, ARHGAP35, SAAL1, ATP5MJ, CNNM1, DCAF13, ATXN1L, RGS4, RAMAC, IRF1, TAF12, LTV1, DAB2IP, GTF2E2, CCDC148, PMS1, FBXO16, MRPS22, NEUROD6, SNX4, IGBP1, RAB2B, ABRACL, DLG4, ATP2B4, NAP1L2, SLCO4C1, BAMBI, GTF2A2, NSA2, IQSEC1, SUPT4H1, PPIL3, ATP23, HENMT1, TCP1, SIRT5, ZNF773, TXNDC9, EFL1, EIF2S2, LMTK3, RAB11FIP5, LRTM2, HSPA4, CCDC91, BAIAP3, DUSP8, PDZD2, RAB4A, ATG16L1, TAGAP, KCNQ5, ARL14EP, SETD3, RTL10, DNAJC3, SCP2, DAP, ILKAP, PPID, ZCCHC14, LARP7, AP4S1, ZNF805, KBTBD12, PHF13, KCNC3, INIP, SF3A1, SAP130, SFXN3, KLHL41, ANKMY2, POU6F1, GGCT, AGPAT1, AKTIP, MTIF3, FRG1, SGSH, SLC8A2, MMAA, ZFAND6, SLC9A5, ARPC3, TMEM60, NMNAT2, SNAPC5, ABCC1, STX12, WNK2, GLRB, MGAT5B, SAMD15, SUB1, SNX2, FBXW7, ATG5, PIP5K1C, TXNL4A, RPH3A, TARS1, TEF, NTPCR, DNAJA1, PRRC2A, TAP2, DAB1, NPY5R, ACTR10, GFOD1, PRKRA, NDUFB4, PPA1, CBL, BARD1, ACTR3, PCMT1, THOC7, ATF1, ERLIN1, DRG1, TSHZ3, NUB1, KATNAL2, MRTFB, KGD4, TBCA, GRIK5, TCEAL7, USP45, WASHC3, CYB5R5, SLC25A26, UTP18, CRTC1, ZNF385B, RASD2, FBXL16, UAP1, DYNLT3, BBOF1, ZNF319, SEC14L5, COX7A2L, RFT1, SELENOK, MRPL16, POLR3A, COX6C, L1CAM, LSM1, OTUD7A, FAM114A2, BSN, SNX14, ATP5PD, PFDN5, POLR3F, ZBTB16, TMEM63C, ACVR2B, TMEM8B, NDUFA5, CDC42EP3, PSMA1, TRMT10B, MAPRE2, MRTFA, KLF7, FAM216A, AMN1, KCNN2, CHMP4A, CLEC2B, SELENON, GTPBP8, MEGF11, UBE2QL1, MRPL39, PKNOX2, PPARD, DDX10, MFHAS1, RNF144A, UBA3, PIP5K1A, MINDY3, SNAP29, ARSB, CFAP36, ISOC1, UMPS, C3orf70, AFG2A, GHITM, AP1AR, SMIM18, ZFAND2A, ARMC2, HTT, KIAA1549L, L3MBTL4, ZNF239, EXOC6, ZCWPW1, PTPRT, MRPL3, HIPK1, AHNAK2, TIPRL, PRKCA, PPP1R16B, EPB41L1, ZNF277, PDP2, SMIM11, CELSR3, DNAJC8, SNRPE, FABP6, SMG6, PTPN23, SUPT3H, TSG101, BEX4, ENTREP3, ID1, PDIA3, KCNC1, CDK7, SLC9B2, DRC3, UNC5A, MMADHC, SLC4A1AP, ANO4, NDUFAF4, BPGM, SLC7A1, HNRNPA1, IRAK2, GABARAPL1, CRKL, ADAT1, EEF1B2, USF3, NSMCE2, ENY2, WNT5B, PPARGC1B, ELAVL2, ZNF90, DNAJC9, TUB, SMIM26, GBF1, RGP1, DHRS7, PCCA, MRPS28, NAAA, PCDHA13, CABIN1, ARHGEF17, MED26, USP22, HCN3, VWA7, LRRC49, TRIAP1, PIGC, ABCG2, SPA17, UCHL3, NAP1L3, CDIP1, ETFA, MRPS35, ZNF486, SAP18, IGSF11, RFC4, XRCC4, ENPEP, AFF3, BLTP3A, CDK19, SMPX, CLUL1, YRDC, FLRT3, RBL1, MPHOSPH6, SPOCK1, STARD5, GATAD2B, RPAP1, MRPS33, TBCCD1, MTRES1, HS3ST4, TBC1D31, ABHD2, SPARCL1, RABL2B, SLC16A10, VMA12, NEK11, CDHR1, ZC3H15, ATP5F1C, AHRR, NDUFAF6, DESI1, MMACHC, RBX1, RRP36, UBE2Q1, MRPL47, STXBP1, KIF5A, LYRM4, BEND6, SUSD6, TNFSF10, SHROOM3, PCDHA9, MAP2K4, SYT15, RXYLT1, AMZ2, CAPZA2, POMK, RMDN2, GID4, PRIMPOL, CWF19L1, PTPRJ, NAV1, ZNF275, STMN2, NACA, ARAP3, TENM4, PCDHB15, ANKRD52, ACCS, HNRNPK, NFIC, MAPT, DDI2, MRPL35, FAIM, ATF7IP2, CACYBP, APBA1, PACRGL, TBC1D24, GALNT16, RAD51C, MTIF2, RPS24, C3orf62, RPL22L1, HDAC8, NBN, TLE3, HERC2, CATSPERE, NPTXR, IRS2, SEC16A, TMEM268, SPATA2, ZNF213, PHC1, ZBTB7C, EIF3E, EPHX4, CLN8, TTC9C, SLC60A1, TRIM14, MRPL32, PRR4, NARS2, NHSL3, SH3GL3, PIGM, OCIAD1, ALG9, POLB, SSBP1, PPP1R15A, MRPL18, WDR37, KSR2, DNAJC19, FUT4, TEX30, USP43, HSD3B7, KDELR1, EIF4G1, TIMM17A, DAD1, TMEM121B, ATP6V1H, COPS4, TTC9, ING3, GTF2F2, SRGAP3, NUP42, ARID3A, KCNB1, ZNF697, CALCRL, MTX2, CUX2, PRKAG1, C2orf42, PTPRE, SLC25A16, SLC22A23, EPB41L4B, NALCN, PRELID2, MTMR12, EDEM1, UBXN2B, SRP19, CDC123, CAMTA2, FAM120C, COLGALT1, SNTB2, CHCHD4, SIN3A, NFU1, ATP5PO, MAP1A, TMSB4Y, MTFR1L, NAT10, LASP1NB, LGI1, SPECC1L, PIN4, POLDIP3, HDAC4, COG6, GSTA4, SLC35A5, PCBP3, RASGEF1B, COL10A1, CDO1, DCAF7, HCN2, PABPC5, HSPA8, OLA1, GGH, UTP11, ISCU, CLIP3, NTRK3, SYNPR, SNRPD2, DNAAF9, HPS3, RAN, SYN2, PML, LIPT1, MCTP2, RARS1, CAMLG, CACNA1E, ARL2BP, HECW1, KDM6B, MAN1A2, BAHD1, ACER2, CASC3, DMWD, DCLK3, SWT1, PI4KA, ABHD10, PWWP3B, POLR2B, FSAF1, GFM2, ATF7, TIMMDC1, TANC2, CLSTN1, RNF26, MDH1, LYSMD1, ICA1, DAW1, FYTTD1, ATP5PF, GSTM1, RFFL, KCNQ3, DPYSL3, PSMA4, B3GNT4, LIN9, ZBTB7A, ZNF592, DNAJA2, CCDC28A, PRRC2B, CDC5L, DPM1, NOL11, SLC35E1, BIRC3, IFT25, MRPS14, GSK3A, TRMT10C, LZTR1, HSBP1, CRPPA, RBFOX3, OSTF1, CCT8, RIPPLY2, KLF13, ZNF747, VBP1, CREM, NNMT, MANSC1, INF2, CEP70, KCNQ4, AAAS, PAG1, PTPRS, GNL3, HSPA9, PDHB, TOP3A, DIAPH1, NT5DC3, GTF3C3, MORN2, IFT57, TASP1, KCNAB2, INPP1, TOMM5, TMEM163, CIAO2A, SMKR1, SYNGAP1, MCTS1, C8orf48, LZTS1, RPP40, ZDHHC14, SLC30A3, ZKSCAN2, ABCE1, KCND1, DECR1, STX1B, ZFAND3, PPIH, CHD1L, ERAP2, UROS, GNPAT, NDST1, CISD1, SCG2, SLC12A8, ISCA1, DCTN3, CCT2, TNRC6B, PABPC4, EEIG1, LRGUK, CDC26, FHDC1, MTSS1, RPS3A, ARHGEF11, MED31, SHISA7, RPL24, SNX7, SNRPB2, ZNF71, COA6, DKK1, CS, SLC35F6, MITD1, NUDT19, TPT1, TRAPPC2B, PSMD10, SDCCAG8, NUBPL, MBOAT7, ARK2C, ADD2, ZBTB4, NME1, ZNF420, RPS6KC1, TMEM183A, DNAAF2, SLC16A2, FKBP11, SETD1B, UFC1, ZBTB39, SSH2, EFNB3, PDSS2, PDIA6, ZNF142, SH3RF2, LRRN3, KCNS1, MYL12B, TUBD1, EBAG9, UBOX5, TNFRSF11A, TIMM21, UPRT, ANXA11, GABBR2, SLC4A7, DPYSL5, PLAAT5, TUSC3, DSTN, CACNA1I, HINT1, GRIP1, SGMS1, CISD2, CPSF7, SYT11, MADD, KLHL29, TAPBP, DYNLL1, ANAPC10, CACNA1A, LNP1, SMAD3, WIPF2, AK6, EGF, ATP5MK, SIPA1L3, ZMAT2, ZNF580, MANEAL, USP30, OVGP1, COX7A2, GAP43, SVBP, ARNT, CAMK1D, DHX33, PAK1IP1, RPL34, TBK1, IQSEC2, RND3, SUDS3, RUNX2, LRRC75A, CYP26A1, ATP6V1D, COASY, HSP90B1, NDUFB6, SDR16C5, MAST3, FLRT1, PIP4K2C, ASNSD1, LTA4H, MGST2, DGUOK, KAT14, PDCD10, RPL14, ARL6, CIT, COMMD1, CBX5, NDST4, COLGALT2, FUNDC1, FSIP1, B3GALT2, PLGRKT, NEDD4L, MTERF3, TRPC6, MAPRE3, IGSF3, CEBPZ, MSS51, PLXND1, COPS8, RAB36, MAN2A2, GOLGA5, GTF3A, POLE4, TMA16, MAP2K3, BRPF3, HSF2BP, VAPB, KCTD1, SYT7, RPP30, DOCK3, NEDD9, ACYP2, RIPOR1, NOL4L, SPOP, SSH1, VPS35, FAM117B, SLC17A8, TPRKB, TLCD3B, VSNL1, NSUN4, FUNDC2, MFAP1, EBNA1BP2, RAPGEF1, PITPNM2, RCN2, DENND3, GLRX3, RPS15A, MRPS18C, LINGO1, KDM2A, GLOD4, MSRA, LSM3, ANKRD7, SHANK2, BET1L, CCNB1, ELAVL1, UBA2, CCNF, MPHOSPH10, KARS1, AKAP7, ALPK3, FBXO41, FOXO3, PRPS2, CEP19, TRIO, SUCLA2, PHLDA1, HIGD1B, EIF3C, RPF1, CETN2, CATSPERT, ENTPD7, PPP2R5C, EIF4A2, MIX23, HMGCLL1, SLC7A8, MEF2D, DEK, SNX5, ARMCX1, C2CD2, LACTB2, SLC12A5, RPS27L, RNF220, SYNM, FDX2, MORF4L2, IPO7, LARP4B, DCLRE1B, WNT3, CSMD1, POMP, BEND5, SMS, PNO1, PPEF1, ATP6V1E1, FH, SEC24D, SEZ6, PGAP4, RASAL2, TXN, MAPKBP1, KSR1, DUSP16, SLC16A1, PFDN4, ELP5, TMEM231, PTS, IFT81, CDKL3, GALNT14, OAT, MEAF6, C2orf76, AK9, TCEAL1, SNRNP200, DDX50, ZCRB1, POLR2A, LYPLAL1, MRPL21, TMEM126A, EIF3M, RSRC1, STK35, VWC2L, ACTR6, NUP62, IP6K1, ZBTB5, SH3RF3, ABCA3, KCND3, NME5, ZCCHC10, UMAD1, SRSF7, WASF1, NUP35, TAC1, ZNF69, NDUFA9, PLXNA2, CHRNA4, MIDN, PRSS3, SLC31A1, SRC, SKP1, DENND4B, GTPBP4, GRIN1, GEMIN2, RIDA, NEMF, BUD31, TBCE, COX17, DNAJB6, RPL23, AAGAB, NMRK1, PCDHB5, MTRF1L, PSMF1, SLC9A4, ZNF398, TIMM10B, VDAC1, ABCG4, RPL7, UQCRB, CBFA2T2, DSC1, PLXNA1, NDUFB5, DLGAP2, BTBD10, NUDT15, RIMBP2, TMEM237, EPN1, ELAVL3, LMTK2, PHF24, FGD1, ZNF713, CIMIP5, MAP3K9, KIF1A, VPS72, GIN1, CWC15, ATP6V1G1, NQO2, ATAD1, CFDP1, NEUROD2, RGS2, ACP1, ZNF503, CRBN, SCLT1, NLRC3, DLST, ZNF576, USP2, CAPN5, NRP2, PCDHB2, FAM20A, TPH2, RPTOR, TMEM50B, REXO2, DKK2, JRK, ZNF623, NUP214, THYN1, MCCC2, ZNF302, DFFA, FBXL12, PRKCQ, WNT2B, HMGN3, FASN, PDE1A, AMER1, GLA, EFCAB6, CROCC, MRPL1, GDAP2, SHQ1, UBB, NECAP1, SNAI3, EIF4E2, EP400, ZSWIM1, KCNK1, PCDH1, TMEM178B, PER2, MAGEH1, MED13L, NOVA2, SETMAR, RIOK1, TRIM69, MSL3, OMA1, ZNF124, COX7C, SRP54, AGO1, DUSP7, METTL5, SLBP, RPS20, EEF1E1, IFT74, FAM184B, RASGRF1, RHEB, CCK, FAT2, NFAT5, FIG4, COBL, CNTNAP1, SAMD13, MRPL40, HMGB1, GAS7, SLC17A7, RHOT1, ACO1, PTGFRN, ACTN1, SPSB1, MGRN1, CHMP3, PPCS, GALNT11, TM9SF2, FAM124A, NDUFAF2, FLRT2, SERPINB9, TGFBRAP1, AAK1, NSMCE4A, PSMA6, ZCCHC17, ARL10, FKBP4, JKAMP, C17orf75, ELAPOR1, STX8, PTTG1, TRMT61B, C2orf80, BLOC1S2, ATP5MG, TSTD1, MED15, MECP2, ATP2B2, ORC3, TENM2, STAC2, TMEM242, PHACTR1, STK26, YBX3, GRPEL1, ZXDB, TBR1, SKI, HECTD4, FZD5, ANKRA2, RPS4X, RAB6B, RND1, EXTL2, FAM168A, NKIRAS1, SP1, SLC25A14, GPRIN1, CACNA1B, CIITA, HCFC1, PPP2R3C, HACD1, DYNC1LI1, RNF8, TAGLN3, VMP1, TENT4A, SLC6A17, PMPCB, NARS1, MLF1, MRPL33, ARFGAP3, GRIN2A, NMT2, PNPT1, DPY30, WIPF3, LIAS, DGKA, CTDNEP1, GRK4, FOXJ2, SUMO1, SEC11C, COMMD6, TM2D1, SREBF2, NDUFB3, CALN1, URB2, NUMBL, OAZ1, MRPS10, SLIRP, FITM2, COG3, RTL5, RSL24D1, CUX1, SLC25A23, UBXN8, CCT6A, MRPS17, DCTN6, GREB1, NOS1AP, MRPS15, TMEM70, PDE4A, C18orf21, SMG9, NPM1, FAHD1, OSBPL1A, THSD4, SNX25, IGF1R, MRPS7, COCH, MAST1, SFT2D2, C14orf132, TUBGCP4, UBE2T, ZNF677, HELQ, MARK2, SEC24C, NOX4, ADCY1, UBQLN2, VDAC3, PEAK1, CANT1, TSPAN14, TMEM130, PUDP, INTS8, ADARB1, PIAS3, JAK3, KCNK2, TMEM232, WHAMM, CELSR2, ALDH1A2, STARD3NL, RXFP1, SBDS, RPL21, ASPH, COX16, ADCY9, PPIL4, NUP54, CIC, GET1, CHMP5, PKIB, UBE2Z, CEP15, SMYD2, MNT, EIF2S3, GABPB1, PIGP, CMSS1, CMIP, YAE1, HSPH1, GPAT3, METTL6, FABP7, MCF2, SLCO5A1, EEF2K, TANK, ZC3H12B, IRS1, MORC3, TLN2, BCAS2, PUS3, SNUPN, BOLA3, TBPL1, MPRIP, IFFO2, YY1, SUV39H1, IFTAP, NDUFA12, GPR22, TMEM59, CRTC3, GLRX2, CDS2, TRIM25, OSTN, SLIT3, NIFK, RGS22, SCG5, H1-1, LRRK1, GALNT10, USP31, ATL1, STX18, COXFA4, IQSEC3, NKAPD1, PARL, PARK7, RBIS, OPCML, PCDHGC5, CRAMP1, MRPS31, NEFM, WSCD2, COQ3, ASTN1, UNC5D, SCN3B, LPCAT4, DIP2C, MRPS9, PIK3CD, ELK3, HS6ST3, ZNF627, RTRAF, CTHRC1, VWA5B2, ESYT1, AP3S2, CDH22, PSMG1, RCOR1, DNAJC12, XTBD1, ATP5F1A, CCDC181, UPF1, CD163L1, ZSWIM4, SMG7, ZNF70, CSNK2A2, EIF2B3, BEX5, ABL2, AGO4, SERPINI1, CCT4, CABLES2, TMEM127, PIK3C2B, FBXL18, DNAJC1, RPL10A, FBLN7, NAF1, FCHSD1, HIKESHI, LRFN5, ULK1, ACTB, TTC27, FGF5, RUSC2, PDSS1, IFT46, SEC23A, FOXN3, CYTH2, SEMA4F, FZD4, TCEAL8, TMEM9B, NDUFAB1, ABCA2, ANKH, UBE2O, POLR2K, IKZF4, TTC1, ARHGEF2, TNPO2, YEATS4, ZNF335, VPS50, RPL26L1, LDHB, GSE1

Column: pbio.3001688.s018.xlsx-mNP_SZ-Unnamed_1
Genes (760): ACP1, TNPO2, CLIP3, PPID, TRMT61B, TIMM21, PTPRT, TLN2, COLGALT2, IP6K1, SNRPB2, SGSH, ALPK3, CACNA1I, NSMCE2, ARHGEF17, ERAP2, SLC30A3, BARD1, PPP1R15A, LURAP1, CFDP1, SKP1, PLGRKT, ANO4, UBOX5, MLF1, UBE2O, DENND3, SPOP, FAM20A, LGI1, DDX50, EIF3M, PTPRS, PDSS2, C8orf48, CSNK2A2, SNX2, FBLN7, NEK11, SETMAR, NTRK3, MTRF1L, KDM6B, RIPOR1, EGF, IPO7, RSL1D1, PDP2, IFFO2, STX18, ADCY9, ALDH1A2, PPA1, KCNK2, LRGUK, HCFC1, TPT1, TARS1, PARL, TUBD1, CD163L1, B3GNT4, CRKL, FZD5, ABCG4, ETFA, CDIP1, BEND6, SNX14, ZMAT2, ZNF580, POLR3F, KCNS1, ATG16L1, ARL14EP, PUDP, SH3GL3, DAW1, ZCWPW1, NARS2, UBA2, UBE2QL1, NFU1, C18orf21, PPP2R5C, ENY2, YES1, GNPAT, C2orf76, TBR1, COG3, CDC42EP3, RUNX2, URB2, EEF1E1, ARFGAP3, GID4, CLSTN1, GPR22, ZNF486, OPCML, SLC4A1AP, FOXJ2, HSP90B1, ATP2B4, SREBF2, TMEM163, CMSS1, CFAP36, IQSEC1, SPARCL1, DPY30, PCDHB2, GOLGA5, SYT11, NMNAT2, LIN9, BTBD10, CASC3, ZNF689, L1CAM, HMGN3, RFT1, TMEM232, CACYBP, NARS1, KATNAL2, ARSB, PDE1A, DCLK3, MEF2D, C2CD2, FSAF1, ACER2, PFDN4, GAS7, ESYT1, DLGAP2, SGMS1, NIFK, ZC3H12B, SMKR1, ZNF239, SLC31A1, GRIN2A, RIDA, GTPBP4, ZBTB16, CBX5, PNO1, PCDHB5, BAIAP3, BIRC3, COPS8, SELENOK, FLRT3, TM9SF2, CHMP3, L3MBTL4, ZNF319, METTL5, MCTS1, SIPA1L3, CHMP4A, DNAAF2, UPRT, PNPT1, SH3RF2, KCNQ4, HENMT1, INIP, ABHD2, ELAPOR1, PPEF1, SETD3, C14orf132, RMDN2, C2orf80, COX16, EFCAB6, RXYLT1, HDAC8, PRKCG, ZBTB4, DSC1, ACTR10, CEP19, CYP26A1, CCDC91, GLRX3, FUNDC1, INPP1, MRPL39, CYB5R5, KLHL41, IRF1, PIP4K2C, POLR3A, BUD31, SF3A1, FYTTD1, CISD2, TAPBP, AHRR, DESI1, VAPB, PUS3, GSTA4, ZFAND3, PPCS, CRBN, RFC4, UPF1, PPP1R16B, BAG2, ZNF805, TLCD3B, RHEB, MITD1, SLC9A5, NDST4, TMEM50B, DPYSL5, PSMA4, PPP2R3C, NBN, NUMBL, EBAG9, GGH, LZTR1, SLC35A5, RPF1, ENTPD7, LRTM2, NEMF, MIX23, KCNK1, ARPC3, CALCRL, MSRA, SERPINB9, TEF, TANK, SLC16A2, SEC24C, FHDC1, GALNT16, MTIF3, CBL, DNAJC9, RPP30, TMEM9B, STMN2, CS, ASXL1, CCDC148, SCLT1, SNAI3, BAHD1, ENTREP3, RAB23, NDUFAF6, RASGEF1B, DUSP7, PRR4, SEZ6, THOC7, TMA16, JKAMP, ATF7IP2, COASY, OSBPL1A, ARAP3, CLEC2B, CCNF, ANKRD52, NUP62, RPAP1, MIDEAS, ABCG2, BRIX1, TNFSF10, FGD1, ATP5F1C, NRP2, USP45, RTL5, MNT, SCP2, PIGC, SNRNP200, TMEM8B, NUP54, NKAPD1, DFFA, NT5DC3, WSCD2, CTHRC1, STARD5, RPS6KC1, NUDT15, KCND1, ZCCHC10, NAP1L2, GRK4, SLC16A1, TIMM10B, RAB11FIP5, PABPC5, RXFP1, LTV1, CDKL3, OSTN, MAST3, ARID3A, MAGEH1, CATSPERE, PIK3C2B, TSPAN14, ABCA3, PCDHGC5, CEP70, TMEM59, RAD51C, MRPL32, HACD1, ATF1, PHF13, GATAD2B, ZBTB7C, MORC3, AAAS, DNAJA1, ZNF420, RCOR1, MANSC1, EFL1, SUSD6, NAAA, UNC5A, AHNAK2, MRPL47, DYNC1LI1, TUB, CISD1, NSUN4, NKIRAS1, GTPBP8, PIGM, MED26, POLB, ZNF627, UBA3, NOX4, RUSC2, GFM2, SMYD2, GTF2E2, CCT8, CAPZA2, GDAP2, MAP2K3, NNMT, FBXO16, DPYSL3, SAMD13, ARMC2, ING3, PMPCB, CDK7, FAM117B, BET1L, DNAJC8, PCBP3, MINDY3, TENM2, CANT1, POLDIP3, NLRC3, EIF2A, RND3, NOS1AP, SNUPN, IFT57, TLE3, NDUFA5, ACVR2B, UBQLN2, MCCC2, YBX3, FITM2, SAMD15, MGAT5B, MRPS10, CAPN5, TMEM14B, MTERF3, MORN2, RPTOR, ISCU, RAB4A, STARD3NL, AMN1, DCTN6, UTP11, PLAAT5, SDCCAG8, TRIM69, FAM114A2, AGPAT1, LRRK1, SPOCK1, SLC16A10, OMA1, PML, PDCD10, SCN3B, HS3ST4, RAB2B, SUDS3, NEDD9, SLC8A2, ISCA1, DSCC1, RCN2, CHCHD4, TMEM130, VPS35, SAAL1, AAGAB, ACYP2, STX12, NUB1, NUBPL, FCHSD1, SWT1, SVBP, B3GALT2, MSL3, AFG2A, ABL2, ASPH, SRC, CDS2, TNFRSF11A, STX8, HCN2, ABCE1, KDELR1, NEUROD6, GRIN1, SLC60A1, RBIS, CEP15, PIK3CD, UMAD1, MAP2K4, TPH2, GET1, SSH2, DLG4, DCAF13, IKZF4, MIDN, C2orf42, TENT4A, HELQ, RAB6B, MPHOSPH10, CDH7, FLRT1, SMS, SNX5, CROCC, NSA2, IQSEC2, CHRNA4, SNX7, IGSF3, MFAP1, DNAJC1, TTC1, RASGRF1, SNX25, C17orf75, E2F3, NOL11, DECR1, TSG101, USP2, BCAS2, ACTB, UNC5D, SYN2, EPN1, ARL3, NMRK1, USP22, KCNQ5, ZNF90, AKAP7, TPRKB, SIRT5, RPP40, SFXN3, CDC26, COQ3, TMEM231, MRPS33, PIP5K1A, ATP6V1G1, RPH3A, IFT74, RAMAC, CCDC181, KIF1A, INF2, ANKRA2, MTFR1L, SUV39H1, SUB1, MCF2, DPM1, PCCA, MRPL1, LRFN5, COMMD1, BBOF1, AMZ2, TTC9, WNT2B, ATP23, SLC25A23, CNTNAP1, PABPC4, GTF3C3, GSE1, ZNF213, MRPS14, MGST2, STK35, RAB36, GALNT10, NHSL3, DEK, CWC15, MED15, SYNM, CDC5L, HCCS, PIGP, CLN8, ZC3H15, FAIM, RARS1, NDUFB3, RGS2, LRRN3, ATXN1L, ZCRB1, VWC2L, USP43, KCNAB2, MANEAL, ZNF277, TM2D1, NDUFB4, ASNSD1, SYT15, BLTP3A, NSMCE4A, MRPS18C, PTS, ABHD10, MPHOSPH6, GTF2F2, ZFAND6, DDX10, IFT81, ICA1, CDH22, ZNF302, LSM3, RRP36, SMIM18, AK9, FABP6, TXNDC9, SLC25A26, FABP7, DNAJC3, UBXN8, EIF2S2, TASP1, POLR2K, COG6, CWF19L1, SUPT3H, SNAP29, CATSPERT, PWWP3B, CABIN1, SEMA4F, IFTAP, MFHAS1, YAE1, TUBGCP4, XRCC4, GRIK5, WNT3, CYTH2, GTF2A2, YRDC, COX17, NUP42, IFT46, FBXL18, PACRGL, COLGALT1, MRPS31, EFNB3, ADCY1, YEATS4, CREM, GABPB1, GSK3A, RNF26, POLR2A, CNNM1, LARP7, ANKRD7, LACTB2, RBFOX3, POMK, MAPRE3, PTGFRN, UMPS, SLC17A7, SRP19, CIITA, TAP2, DNAJC12, HSD3B7, NMT2, PMS1, MRPL35, VWA7, MTIF2, SLC12A5, DIAPH1, VPS50, GPRIN1, PGAP4, NTPCR, AP4S1, HIGD1B, REXO2, GLRX2, MADD, ATP5PF, DYNLT3, TBCE, ARMCX1, SRSF7, RIOK1, CHMP5, SPA17, HSPH1, TEX30, TMEM268, NAF1, PPIL4, RNF220, BAMBI, UROS, FRG1, CETN2, ABCC1, MRPS35, PAK1IP1, ELP5, HMGB1, VWA5B2, HS6ST3, DAP, HDAC4, RSRC1, UBE2Q1, TCEAL8, ADARB1, ZNF503, SNX4, ID1, DCLRE1B, OLA1, TBK1, LRRC49, WASHC3, ARHGEF2, JAK3, RHOT1, TBC1D31, NDUFAF2, IFT25, ANAPC10, EIF4G1, DGKA, SAP18, SLCO5A1, ZXDB, ATP2B2, ZSWIM1, SLCO4C1, GAP43, ACTR3, GRIP1, TMEM237, SMG9, HCN3, FSIP1, SLC35F6, ATAD1, OCIAD1, ORC3, DKK2, TRIM25, UQCRB, NAP1L3, LYPLAL1, UCHL3, INTS8, SHQ1, EXOC6, PRKCQ, ZNF71, NEFM, FASN, WIPF3, MAN1A2, HSPA9, CHD1L, RIMBP2, DNAJB6, ANXA11, MTRES1, CLUL1, SPSB1, WASF1, OTUD7A, GIN1, CEBPZ, TMEM178B, KIAA1549L, UBE2Z, RGS22, ADD2, GEMIN2, TMEM60

Column: pbio.3001688.s018.xlsx-SZ_mNP-Unnamed_17
Genes (16): CX3CR1, CD86, ADORA2A, TCF7L2, TRPM7, SHH, NPHS1, LEPR, BTG2, RPTOR, KAT5, ARHGAP4, ABCA1, ARHGAP5, HES1, HRAS

Column: pbio.3001688.s018.xlsx-mNP_ME-Unnamed_1
Genes (735): ZCCHC10, CETN2, ANKMY2, TMEM126A, LYSMD1, DDX50, SLC4A7, TASP1, IFT57, NTPCR, VWC2L, PSMD10, RPL22L1, SNX4, PMS1, GOLGA5, OSTF1, BAMBI, ISCU, EGF, RGS2, SAAL1, VSNL1, C2orf76, PDIA6, EIF2S3, ATP5F1C, DCTN6, RPL34, CDC26, BPGM, ORC3, RPL21, LRRC49, FUNDC2, BEX5, NDUFAF2, H1-1, CEBPZ, SLC25A16, NUP54, NOL11, RGS4, RHOT1, RMDN2, GTF2A2, HIKESHI, EBAG9, HSF2BP, EEF1E1, DYNC1LI1, DHRS7, RNF8, CCDC91, FH, NDUFA12, ATAD1, EXOC6, ANAPC10, ZNF277, KCNK1, ZC3H15, RAMAC, PRPS2, RPP30, NECAP1, VDAC3, CFDP1, KCNK2, ZCRB1, YRDC, CLEC2B, SGMS1, NDUFB5, FRG1, CYP26A1, PNPT1, TCEAL1, SLC16A1, ATP6V1H, PRSS3, TIMM17A, TMEM9B, MRPL39, METTL6, MRPL33, EIF4A2, CYTH2, RAN, POLE4, FSAF1, ZNF576, TRAPPC2B, ISOC1, HCCS, ATP6V1E1, TIPRL, ANKRA2, RNF220, ZFAND6, PPIL4, STK26, COPS4, CHMP4A, PDIA3, CDO1, PWWP3B, PIGC, PRELID2, SVBP, IGBP1, NQO2, NUDT15, SUDS3, MRPL18, NDST4, RXFP1, TEX30, DSCC1, GRK4, AAAS, ATP6V1D, GALNT14, STMN2, AK6, ACER2, CATSPERT, GABARAPL1, STARD3NL, GTPBP8, NBN, PDCD10, NUP42, NPM1, SLC17A8, GTPBP4, COX7C, TMEM14B, RIDA, GDAP2, HMGCLL1, MAGEH1, SRP54, CLUL1, RPS4X, ATP5F1A, SNX14, PIGP, VDAC1, XTBD1, ZNF627, IFT81, HSPA8, MIX23, CCNB1, MRPL16, PPIL3, MORF4L2, CRBN, VMA12, ARPC3, MRPS10, ABRACL, BCAS2, RBIS, CEP19, ATF1, TSG101, VPS35, RXYLT1, DPY30, TXNL4A, UFC1, HACD1, COX16, ID1, PDHB, TPT1, OCIAD1, NDUFAF4, FAIM, SKP1, GLRB, UMAD1, UBE2T, FAM114A2, PMPCB, PCCA, CHMP5, NME5, MPHOSPH6, PPA1, UTP18, MED31, PSMG1, DYNLT3, MEAF6, GRPEL1, ARL6, SETD3, TARS1, NUB1, CDH7, PDSS1, PFDN4, SLCO4C1, STX8, SUCLA2, MSL3, TUSC3, RAB2B, SYNPR, RBL1, ATP5MK, SNX2, TUBD1, SRP19, ATF7IP2, DNAAF2, YEATS4, SIRT5, THYN1, TPRKB, SNUPN, HMGB1, COA6, ZNF420, AFG2A, RTRAF, DNAJC1, ARMCX1, SEC23A, KGD4, OXSM, PLGRKT, CCT2, ENPEP, FAM216A, ATP5PD, ATL1, GLOD4, FDX2, VPS72, AP4S1, ACTR10, UQCRB, GALNT11, EIF2B3, SMIM11, OAT, ATP6V1G1, VPS50, NDUFAB1, RGS22, MTERF3, DNAJC8, LDHB, NARS2, DAD1, THOC7, METTL5, NEMF, TPH2, MRPS22, RPS15A, CHD1L, CIAO2A, RIPPLY2, BBOF1, NACA, TSTD1, COMMD6, LTV1, ATG5, SMPX, TIMMDC1, LGI1, FBXO16, MRPS31, SNRPB2, PIN4, PCMT1, PSMA4, RPF1, MSRA, IFT46, UBE2Q1, GET1, SPARCL1, ZCWPW1, CHMP3, NDUFAF6, MINDY3, SNAPC5, SAMD15, KAT14, WASHC3, INTS8, MTIF2, NDUFB6, RSRC1, HENMT1, RPL14, PPEF1, ATP5PO, RAD51C, LIPT1, GSTM1, ASPH, MTX2, TM2D1, MTIF3, CATSPERE, NEUROD6, CCDC148, SNRPE, CISD1, TNFSF10, GPR22, LYPLAL1, ACP1, HPS3, FSIP1, DAW1, LSM1, BIRC3, DKK2, USP45, MTRF1L, GLRX2, DNAJA1, ELP5, AAGAB, ATG16L1, RPS3A, PRKRA, RASGEF1B, HSPA9, LRRN3, AMZ2, BAG2, GTF3A, ZNF302, GGH, NMT2, UBXN8, SNRPD2, KLHL41, COPS8, C18orf21, CDC123, SLC16A10, MRPL21, UCHL3, EXTL2, ARL3, NPY5R, ICA1, UXT, WNT5B, CAMLG, COX7A2L, ISCA1, RCN2, ACYP2, UPRT, NDUFA9, DYNLL1, ATP23, RPL23, PUS3, CCDC181, ATP5MG, SMS, HNRNPK, NMRK1, DSTN, RPS24, RPL26L1, PDE1A, TRIAP1, SMIM26, COX6C, PARK7, CEP70, EIF4E2, UMPS, HELQ, SHQ1, RPL10A, SETMAR, PSMA1, BTBD10, PSMA6, PTS, RND3, DNAJC3, DNAJC12, ATP5PF, MAN1A2, MCF2, TMA16, SNX25, MRPS18C, CCDC28A, MYL12B, BRIX1, FIG4, SUB1, TOMM5, SLC4A1AP, TBC1D31, GSTA4, MPHOSPH10, SRSF7, DFFA, EIF2A, TTC1, TMEM70, STX18, CWC15, TXNDC9, OSBPL1A, LIAS, MRPL47, MGST2, TIMCC, DCAF13, TMEM183A, CRPPA, SCG5, PPID, ANO4, DECR1, PRKCQ, TCEAL7, SNX7, DKK1, IFT25, UBA3, UBB, RPL24, TBCCD1, INPP1, UBA2, CD163L1, RPS27L, FYTTD1, TMEM60, HMGN3, TANK, ELAVL2, PPIH, ZMAT2, DNAJB6, HSPA4, TBPL1, MRPS35, KARS1, EFL1, BEX4, RBX1, PRKAG1, ACTR6, GFM2, RSL24D1, CHCHD4, HSP90B1, RPS6KC1, MITD1, SBDS, IFTAP, GAP43, BLOC1S2, NKIRAS1, ABCE1, GABPB1, COXFA4, CCT6A, EPHX4, XRCC4, COCH, UTP11, C17orf75, CDK7, PDSS2, ZFAND2A, SSBP1, ILKAP, OSTN, RRP36, RIOK1, SUMO1, AKTIP, ETFA, BUD31, POLR3F, AP1AR, CCT8, TAC1, FABP7, GHITM, RPL7, SMYD2, OMA1, NSA2, COQ3, ATP5MJ, MRPS7, AK9, B3GALT2, MRPS28, CFAP36, QPCT, DGUOK, RAB4A, SPOP, SERPINI1, REXO2, LASP1NB, MORC3, PPCS, DEK, TXN, IPO7, DPM1, NFU1, LNP1, COG6, MAP2K4, SPA17, OLA1, EIF3M, PAK1IP1, CWF19L1, CMSS1, LYRM4, ARL2BP, VBP1, FKBP4, TCP1, KCNN2, UAP1, PACRGL, ABCG2, GTF2F2, HSPH1, PPP2R3C, POMP, ARL14EP, ACO1, COG3, OAZ1, TBCA, EIF3E, TMEM237, SLBP, ABHD10, DCTN3, SCLT1, MTRES1, LRGUK, MRPL3, PNO1, COX7A2, PRIMPOL, SELENOK, NNMT, SMKR1, MCTS1, GTF2E2, RAB23, CDC5L, NDUFB4, HSBP1, CAPZA2, GPAT3, YAE1, IFT74, SNX5, TRMT61B, C8orf48, MRPS15, ANKRD7, HINT1, MCTP2, HDAC8, SMIM18, SEC11C, PFDN5, LSM3, RFC4, CACYBP, RARS1, ING3, ZNF713, VMP1, JKAMP, ALDH1A2, GLA, NDUFB3, NAP1L2, ZNF124, TBCE, MRPS9, HIGD1B, DNAJC9, TRPC6, NKAPD1, DNAJC19, GTF3C3, CEP15, CDKL3, NOX4, AMN1, GNL3, PTTG1, TAGLN3, LARP7, SH3GL3, INIP, NAP1L3, RPS20, CREM, MDH1, GRIP1, POLB, FLRT3, MRPS14, BOLA3, NSMCE2, MLF1, C2orf42, POLR2B, FAHD1, BEND5, C2orf80, RHEB, DCLK3, SCP2, SAMD13, MRPS33, EEF1B2, BEND6, TAF12, LIN9, MRPL32, TTC27, SLC35A5, LTA4H, MORN2, EFCAB6, MRPL1, GIN1, MRPL40, TM9SF2, TMEM232, TMEM242, GEMIN2, SCG2, STX12, SUPT3H, SAP18, NUP35, DRG1, MRPS17, SLCO5A1, GNPAT, ARFGAP3, EBNA1BP2, TBK1, TTC9C, CCK, MRPL11, CISD2, SDR16C5, NUBPL, UROS, SLIRP, CCT4, ENY2, TRMT10C, DNAJA2, NEK11, BARD1, NIFK, ACTR3, FBXW7, RPP40, EIF2S2, PABPC5, NARS1, ZCCHC17, COMMD1, MFAP1, TMEM50B, PKIB, L3MBTL4, MMADHC, DDX10, CALCRL, TIMM10B, MRPL35, NALCN, COX17, TMEM59, PARL, FUNDC1, NSMCE4A, YES1, GLRX3, NDUFA5, NME1, TCEAL8, EIF3C, POLR2K, SWT1, ARMC2, RSL1D1, FABP6, SDCCAG8, PPP2R5C, KATNAL2, DSC1, GGCT, SLC9B2, SLC25A26, LACTB2, SLC25A14, AKAP7, TIMM21, CTHRC1, SUPT4H1, ZNF239, ASNSD1
